Paper: PMC5642521
Gene lists read by software from the paper's tables and supplementary files (Rummagene). Names were converted to human gene symbols, whatever the organism studied; row order is not kept.

Column: oncotarget-08-69847-s007.xls-Sheet1-List_of_genes_identified_in_GO_BP_term-_small_molecule_metabolic_process
Caption: 2 among other biological processes, suggesting a distinct role of NRF2 in cancer metabolism (**Supplementary Table 6**)
Genes (34): NAMPT GBE1 PTGES ALDH3A1 LRP8 KYNU ABCA1 ABCG2 PDK1 AADAC GPAT3 PNPLA3 DSEL GCLC PGD ALDH3B1 PPP1R3C HMOX1 AOX1 AKR1C1 ALDH6A1 ABHD14B ACOT13 SLC27A5 HK2 PTGR1 HPSE TXNRD1 CYP4F3 GK MAOA ALDOC CYP4F11 INSIG1

Column: oncotarget-08-69847-s002.xls-Sheet1-List_of_down_regulated_genes_in_KEAP1_overexpression_A549_cells_FC_1_5
Caption: genes were downregulated (Figure 1A). We next performed functional annotation of the downregulated genes (**Supplementary Table 1**)
Genes (572): TMOD1 SCD CTSO LPCAT1 ZC3H15 RIMKLA HBQ1 SLC48A1 HSPE1-MOB4 ANKRD10 SLC25A12 ATP5MC3 GUCA1B DLL3 EPS8 ZDHHC23 EID2B ALS2 MTHFD2L HCFC1R1 GPAT3 AHNAK PAQR8 FBXL8 SNAPC3 GPD2 OLA1 NAMPT HMGA1 AVPI1 PAQR5 ZNF502 EVA1C S100A4 GALNT13 ITGA4 LRP8 PHOSPHO2-KLHL23 ADRB2 FBXO6 TRIM22 AR NME3 FADS3 ZSCAN30 GRTP1 MAPK3 ARHGAP29 MAP3K15 TM4SF1 NIBAN1 PLAAT3 RRAGD RNF144B UBE2L6 ALDH3A1 SPRY1 SUMO1 BMP6 ABHD14B CD9 PEAR1 CDCA7 HMOX1 NOP58 SLCO2B1 PAM SLCO4A1 JAK2 TTYH2 PARD6B NOTCH3 FAM107B REEP2 CYP20A1 KCTD18 MEGF6 SLC1A1 RAD52 FUBP1 NEK2 THNSL1 IMMP2L S100A3 FOXL1 MESP1 IGFBP6 NUDT7 POFUT4 DMC1 NUPR2 OSMR AHR PDE4B WBP2 TLE4 SERTAD2 SMCO4 LIMCH1 DCAF17 TXNDC16 UGCG CD55 NEURL1B CAVIN2 ADK ADM GREM1 KRT8 PTGR2 MPI ARHGAP17 HSD17B14 GSAP P3H2 NMT2 GIT2 ABCA1 RND3 ID2 MEST ANG FDPS AADAC ST6GALNAC4 EFHD2 AFG1L SLC27A5 TENT5A GREB1 CCN5 AKR1C1 MFSD6 EID3 CD47 FGGY LETMD1 HMG20B EDIL3 OSBPL1A FAM24B PGD EOMES NUDT6 ACYP1 ITGB4 ADGRG1 PPP4R4 GUCY1B1 PRKAR2B EBF1 ANKRD29 SEC14L1 WNT5A HK2 ANXA10 PKP4 ITPR1 ECHDC3 RAB6B HPSE ZG16B MPP1 CKB CNKSR3 RARB FHL1 PPFIBP2 CREBRF CPT1C TRIM14 CEP20 ADD2 ACSF2 CPA4 NRCAM GTF3C3 ZNF789 TOB1 PLIN2 STAT4 CD68 PPL CDK18 LYPLAL1 BAG3 BNIP3 CDKN3 CRLF2 SLFN5 ARRB2 PSCA HES7 PTGFR GPRC5A TMEM161B NALCN IFT70A CARD16 GAB2 STK17B CYSTM1 LGR4 SRGN RUMY3 HECW2 TPPP3 NT5M ERBIN LPIN1 ARHGAP11A CDCP1 SSB TSPAN7 IDH1 BZW1 MARS2 SLC12A8 SEMA3A AKAP12 STRADB PIH1D1 CHEK2 VWA5A MAPT SH3GL3 HIBCH CITED2 HMMR TMEM237 KYNU BIRC3 CTNNAL1 TNFSF13B FBLN1 PMP22 INHBB PREX1 CLIP4 GRAMD1C PPP1R3C PRKAG2 NR0B1 CTSC TMEM42 LSM11 CNOT6L SYNE3 DUSP5 CABYR APLP1 SEL1L3 PRR16 HHIPL2 PC PCID2 ZNF25 TMEM231 CHMP1B AOX1 STXBP6 ASMTL PRXL2A FMNL2 PDZK1IP1 HK1 CASP8 TMEM45A ALDOC GLRX RUNX3 NR2C1 STXBP1 PMS1 IFIT1 ABCG2 ASS1 ANKRD44 INSIG2 CLDND2 OSGEPL1 INSIG1 NEIL3 FAM20C CFL2 SLC2A14 CUTC STAT1 TROAP SOCS3 PTGR1 RNASE4 DSEL DMXL1 RAB26 PPP1R9A CYBRD1 ARHGEF26 CASP1 TMEM158 PLCG2 NUDCD2 PPIL3 LY6K FAM162A ZMYND8 GPR155 ZNF287 NATD1 ARHGAP22 ENO2 ALDH6A1 TENT5B NBEAL1 ARL6IP6 OLFM1 GALNT12 TLK1 ABCC2 SLC6A15 PXYLP1 ORC2 LGALS8 CERS6 PTPRM CXADR METTL27 CDADC1 HSPD1 DCLK2 PTCH1 SPOCK3 RDM1 SH2D5 KITLG CHD2 CLK1 LOC100653049 BACE2 ZFP36 PHF3 EEIG2 TP53TG3 NEK6 NABP1 PDE5A DAW1 TXNRD2 NIF3L1 PIGP MXD3 TTC32 TMEM107 AUH HILPDA APOBEC3B IDH2 SUSD3 MXI1 NPTX1 WDSUB1 DOCK11 ACAT2 SOX9 DIPK1A GBE1 SRI MYPN SORL1 MCRIP2 IFIT2 LIN7B FAM8A1 CD44 SLC2A12 CCDC68 PCYOX1L CYP4F11 ALX1 CCNYL1 PLSCR1 PHF21A F2RL2 FAM131C VEGFC NPC1 NAP1L1 TMEM171 AIP PTGER2 HAGH WDR41 INO80C TXNRD1 PTGES RGMB BHLHE41 CCL26 NFE2L2 ITGBL1 FAT4 AP1M2 RAB38 CDKN2D CDC25C RALGPS2 RGCC TMPO METTL8 THRB PIM1 TBC1D8 ALPK1 BCL6 FAM216A CLEC2B NDUFS1 SLC44A2 LDLR CYP4F3 NDUFB3 COQ10B MAML3 CA12 SKP2 RBMS1 SNTA1 MICB SGO2 LIFR DUSP1 SQSTM1 ALDH3B1 CFLAR MAOA PGAP1 NIPAL3 PHLDA1 ERRFI1 FBXO32 EGLN3 CORO2A CLDN11 ISG20 CCNA2 SESTD1 DSTYK NEDD4L FZD7 PPP3CA SIX1 SOX7 FAH NCAPD2 CCL20 OLFML2B ITGB3 SLC5A3 F8 NID2 HIP1 PLK2 SIPA1L2 PSMD14 PFKFB4 MYLK WDR12 MILR1 TDRKH LAYN CBX7 DST SELENOM LMTK1 COBL MAP3K20 ALDH1A3 DHCR24 PLAT GK KNSTRN PSMG4 ELAPOR1 TMEM187 AGBL2 IGFBP3 CCNG2 TCEAL6 PIR SLC25A36 SHISA9 ELF3 SLC6A6 TNNT1 RASL11A GSTA4 AMN1 PRKCH TLCD5 SPC25 PRKRA SPC24 TFPI KIF5C CAMK2D PGK1 STEAP1 ABTB3 TBC1D2 HSPE1 PKD1L2 LNPK METTL5 CEP70 PIM2 ABCD3 FANCI ST6GALNAC3 SEMA4B BLVRB HERC4 CFD SPAG4 ABI2 NDRG1 C1R COL13A1 GCLC LXN RPP25 SH3BGR LAMA3 KCTD19 IGFBP1 CSTF3 HPCAL1 EPHA5 PNPLA3 CARD19 TFPI2 CFAP69 ETFB FOSL1 SPATS2L ALAS1 TCEAL8 PTPRJ KCNH2 APOBEC3A_B ANP32E SAP30 LYRM9 CDK5RAP2 PDK1 NQO2 GABRE DNAAF3 SORT1 RPTOR TOX2 HYCC2 OLFML2A LEPR RMI2 CKAP2 EMP1 ATP8B1 GPI NUDT8 ACOT13 IRS2 NFASC

Column: oncotarget-08-69847-s009.xls-Sheet1-List_of_human_qRT_PCR_primers_used_for_validation
Caption: = 186: in this category, the samples reflected alterations other than those in KEAP1 (**Supplementary Table 8**)
Genes (12): PTGES ALDH3B1 PTGR1 ACOT13 AKR1C1 GCLC ABHD14B TXNRD1 KYNU LRP8 NAMPT SLC27A5

Column: oncotarget-08-69847-s006.xls-Sheet_1-List_of_down_regulated_genes_in_both_KEAP1_overexpression_and_NRF2_KD_A549_cells_FC_1_5
Caption: (i.e. 214 overlapping genes) whose expression was significantly associated with NRF2 in both datasets (**Supplementary Table 5**)
Genes (206): NEIL3 LAMA3 SPATS2L PNPLA3 NIBAN1 DMXL1 EMP1 LIN7B CABYR SLFN5 TPPP3 DUSP5 ANXA10 BMP6 ZMYND8 RARB SLC12A8 PIR TOX2 DAW1 TFPI HSPE1-MOB4 VEGFC LAYN EEIG2 PCYOX1L MTHFD2L STXBP6 FAM216A THNSL1 NEK6 KYNU GTF3C3 PRR16 RAD52 ACOT13 PTGER2 CASP1 S100A4 CTSC PIGP ITGA4 INSIG1 PRKCH HMGA1 CAVIN2 SH3BGR PLSCR1 CNKSR3 ALDH3A1 ITGB3 HMOX1 CRLF2 SPAG4 KRT8 ABHD14B EID3 SOX7 AOX1 SLCO2B1 PGD ALDH3B1 PDE5A DIPK1A CDK5RAP2 RMI2 PSCA NFASC PTCH1 RASL11A LRP8 SIX1 AFG1L RUNX3 CD55 ABCG2 SLC2A12 PTPRJ TENT5A AADAC PREX1 PTGES SH3GL3 DSEL FAM162A DSTYK CYP4F3 MXI1 SEL1L3 TMEM158 RND3 OSMR GPRC5A THRB RIMKLA GABRE F8 FBXO32 CKAP2 NR0B1 JAK2 PTGR1 NOTCH3 TMOD1 FUBP1 NQO2 ABTB3 TXNRD1 CD68 NDRG1 ANKRD10 GPAT3 CASP8 HSPD1 LIFR PDZK1IP1 ELAPOR1 FZD7 NID2 HPSE SHISA9 F2RL2 FAM24B EBF1 PDK1 NPC1 CLDND2 GCLC CYP4F11 GK CARD16 HK2 NATD1 GIT2 ADRB2 MAOA ST6GALNAC3 ABI2 PPP1R3C ARHGAP11A S100A3 CCNYL1 LXN BHLHE41 RUMY3 KITLG CLDN11 ARHGEF26 TNFSF13B ID2 HSPE1 TMEM231 PHF3 BCL6 ABCC2 DOCK11 MILR1 METTL27 FHL1 GUCY1B1 TSPAN7 SLC27A5 EFHD2 LYRM9 SRGN KIF5C ANKRD29 NFE2L2 SLC6A15 CEP20 RDM1 PLK2 ALDOC TOB1 MEGF6 ALDH6A1 TMEM45A GREB1 MPI SIPA1L2 ALX1 CHD2 ALPK1 IRS2 HHIPL2 OLFM1 SELENOM SLC48A1 SQSTM1 AR NAMPT LIMCH1 IMMP2L RGMB AKR1C1 ZNF789 PSMG4 TBC1D8 NRCAM C1R CCL26 GBE1 ABCA1 VWA5A ADGRG1 PTGFR

Column: oncotarget-08-69847-s004.xls-Sheet1-List_of_down_regulated_genes_in_NRF2_KD_A549_cells_FC_1_5
Caption: were downregulated (Figure 1B). A list of all downregulated genes can be found in **Supplementary Table 3**
Genes (453): ADAM23 KLF9 PTGFR SLC6A15 KIF5C ABCA1 ZNF789 HSPD1 UFL1 PELI2 SPP1 AGTR1 LIMCH1 LZTFL1 PTCH1 BNC2 ACOT13 ELOVL6 BMAL2 LAMB3 BDNF NQO1 LPCAT2 GLUD1 ASPH VPS4A TFDP2 ALPK1 METTL27 CEP290 CAVIN2 CIAO1 UTP6 IMMP2L DUSP3 ASF1A FAM229B FAM234B PLA2G4A ACACA DNAJB4 S100A4 PSTK RUNX3 UTP4 LCA5 PINK1 TMEM45A ABHD4 GPAT3 ELAPOR1 S100A3 PLSCR1 CDK5RAP2 COQ8A GABRE AMBP SLC2A12 GABRA5 ATP2B1 CHD2 GTF3C3 OSMR SH3YL1 H1-2 CABYR NEK6 ABTB3 AR DHX8 PRR16 TMEM101 THNSL1 GUCY1B1 PAG1 EFNB2 PDK1 CLDN11 CPD CASP4 NRP2 NDUFAB1 PNPLA3 EBF1 KDM3A DAW1 FBXO32 MPI FBN1 CLU NID2 SH3BGR TENT5A CTSB CTSC AZIN2 SAMD5 PIR POPDC3 UBN2 CLDND2 FAR2 GPR160 NLE1 FBXL20 SIPA1L2 EMP1 ANKH MXI1 KRT81 SLC3A2 SEL1L3 FMNL1 TRMT1L TMOD1 TOX2 PTGES ALX1 COL6A1 PREX1 PHEX OMA1 PPP1R3C NFE2L2 TACR1 NATD1 PTPRJ NAMPT C1R RPS6KA5 ARHGDIB TPPP3 HSPE1 TNFSF13B TSPAN7 VLDLR LAMA3 TBC1D4 ZNF22 RAD52 SQSTM1 ARHGEF6 DTX4 RIMKLA CDT1 MRPS33 MBNL1 ABCG2 GCAT TMEFF2 MARK1 NIP7 TFPI CXXC5 COPS7A MAP3K14 ABHD14B CCNYL1 SLC27A5 CD55 ANKRD29 RHEB ARL17A DMXL1 EZH1 CYP4F11 CASP1 FRAT1 FOXO1 STYK1 ZEB2 LACTB F8 VEGFC INTS10 CCDC34 PLSCR4 IL6 ARHGAP11A CDC14B PLK2 MAP1LC3BP1 MILR1 GABRB3 WNT5B ID2 PCOLCE2 MMP2 TNFRSF9 AKR1C2 SPAG4 MLF1 FTH1 EXOC4 HMCN1 ITGA4 HLA-B PRAMEF1 CASP8 DSEL QTMAN COL12A1 ACKR3 SLFN5 EEIG2 LRP12 CKAP2 C1S ADGRG1 FTL MMD TPK1 TESC SH3RF3 CENPN GK TMT1B HSPE1-MOB4 TAF1A PIGP CD68 INSIG1 BLMH LRP8 PRADC1 SEMA3E DCUN1D4 L1CAM GCLM AKR1C3 SCP2 AHI1 ZNHIT3 MRPL10 MED30 TERF2 FAM187A CREB3L2 LYRM9 FOXN3 AADAC THRB FHL1 NUB1 NOAZFP STXBP6 NETO2 CCBE1 PRKCH DPYSL4 AHCYL1 FN1 PSMB9 ADRB2 MRPL45 MAP2 ST6GALNAC3 IL23A CAPN5 KCNK1 PGD GCLC ZSCAN31 SIX1 CNKSR3 CENPS-CORT CCL26 GSR FAM162A EFHD2 CENPP TGM2 HAND2 CRISPLD2 AOX1 SORCS2 PAPPA NBR1 PTGR1 NOTCH3 TNFRSF1A LYRM1 NIBAN1 TUSC3 CHST1 HPSE ABI2 PDPR PAAF1 CRACDL ITGB3 RUMY3 GLA EFEMP1 ALDH3A1 TTLL1 SYNDIG1 TMEM158 PTPRN2 SHISA9 PLEKHG4 RGMB FUBP1 ZMYND8 BCL6 FAM13A DOCK11 OLFM1 AFG1L THBS1 EPHX2 RSKR GFPT2 NAP1L5 OSBPL2 ARHGEF26 KYNU MAOA RMI2 INSR ATP5MC1 EID3 RDM1 TBC1D8 SNTB1 LXN TXNRD1 SLC8A1 SPANXA1 ROBO1 SPATS2L DCAF16 UAP1 ITPR2 CCDC80 ZNF83 NDRG1 GBE1 LAYN G0S2 MEGF6 FZD7 CREG1 CCDC28A LRP4 PDE5A SNTB2 ZFAND5 DHRS11 MTHFD2L HHIPL2 CARD16 DUSP5 SRGN ATG4A KRT8 DDX19B NPC1 AKR1C4 DIPK1A DDIT4 SRC DEPTOR MPC1 TMEM231 CTSL TOP2A DMAC1 PSCA HMGA1 ABCC2 EEF2 PCYOX1L ANKRD10 ALDOC VWA5A RASL11A SCPEP1 PDZK1IP1 ANXA10 SLC39A8 ZNF830 NFASC HK2 NEIL3 SLC48A1 LIPT1 BHLHE41 PTGER2 SH3GL3 RBL2 CASP10 RHOD CTSD CYP4F3 HOXB3 RARB AMY1A RND3 ADAMTS1 ALDH3B1 SELENOM CYP1B1 DSTYK CATSPER1 TBX3 NOB1 HIF1A FAM216A KRT15 REPS2 CEP20 F2RL2 LOXL1 OSGIN1 BCCIP SLC12A8 DNAJC12 CRLF2 MIX23 SOX7 CFH BMP6 CCDC22 H2BC12 EYA4 JMY NR0B1 PGBD4 PPIF IRS2 NQO2 AKR1C1 TOB1 CCDC102B TKT GREB1 PHF3 GIT2 HMOX1 SPANXB1 LIN7B FAM24B PSMG4 LUC7L3 JAK2 HSPB8 SLCO2B1 ALDH6A1 GPRC5A KITLG LIFR NRCAM
